Paper: PMC11785489
Gene lists read by software from the paper's tables and supplementary files (Rummagene). Names were converted to human gene symbols, whatever the organism studied; row order is not kept.

Column: NIHMS2046529-supplement-Supplementary_Information__Including_Supplementary_Figures_.pdf-27-Unnamed_0
Genes (5): C2, C5, C6, C9, PLAC8
